Paper: PMC4937299
Gene lists read by software from the paper's tables and supplementary files (Rummagene). Names were converted to human gene symbols, whatever the organism studied; row order is not kept.

Column: supp_gkw146_nar-02969-v-2015-File010.docx-1-Gene
Caption: SUPPLEMENTARY DATA
Genes (7): E2F3 E2F7 E2F2 AGO2 LIN28B CCNE1 E2F1
